Paper: PMC8037538
Source: Rummagene, which extracts columns of genes from supplementary tables. Genes are given as human symbols even where the study used another organism, and not in the table's order.

Column: ijms-22-03364.nxml--Gene
Caption: × 10−3. Target genes in lncRNA factors with high supportive evidence are shown in **Table 2**  Target genes in lncRNA factors with high supportive evidenceASPHD1REREFN1ITPR1SRPK2RANBP1SEZ6L2FOXG1ST3GAL1PJA2BCL6MAGI2AKT3TENM3RASA1DLG1PRODHDGCR2
Genes (19): RERE, NRG1, SCN1B, PRODH, INO80E, HNRNPU, P2RX6, AK4, FSCN1, SEMA7A, FPGS, PCCB, HSP90AA1, PDE4B, ASPHD1, BCL6, TIMP2, APH1A, BCCIP

Column: ijms-22-03364.nxml--Target_Gene
Genes (18): ITPR1, RANBP1, PRODH, FOXG1, PJA2, SEZ6L2, DLG1, FN1, ASPHD1, MAGI2, RERE, AKT3, DGCR2, ST3GAL1, SRPK2, TENM3, BCL6, RASA1
